Paper: PMC6916027
Source: Rummagene, which extracts columns of genes from supplementary tables. Genes are given as human symbols even where the study used another organism, and not in the table's order.

Column: 12964_2019_480_MOESM2_ESM.xlsx-Gene_List-Unnamed_0
Caption: One of crucial functions of USP**2**  Additional file 2. Differentially expressed gene list in USP22-Ko A549 and H1299 cells
Genes (756): ABCA2, ABCC4, ABHD17A, ACER2, ADAM12, ADGRG1, ADRB1, ADRB2, AGTPBP1, AIDA, AKAP17A, AKNAD1, ALCAM, ALDH1A3, ALDH6A1, ALDH9A1, AMDHD2, AMH, AMOTL2, AMPD3, ANAPC1, ANKRD22, ANKRD33B, ANXA6, AOC2, AP5Z1, APOE, APOL1, ARHGDIB, ARID3A, ARID3B, ARL14, ARL2, ARMCX6, ARPC3, ASB2, ASL, ASMTL, ASPSCR1, ATAD3A, ATE1, ATF1, ATF2, ATP5F1D, B3GALT5, BAIAP2, BAK1, BANF1, BATF2, BBS5, BCHE, BEST1, BEST3, BET1, BIK, BLM, BMP8B, BOP1, BRI3, BSPRY, BST2, BZW1, C1D, C1QTNF1, C1orf122, C4orf46, C6orf58, CA11, CA2, CA5B, CA8, CACNB4, CACNG4, CACNG7, CASTOR2, CATSPER1, CAVIN2, CCDC137, CCDC198, CCDC22, CCDC71L, CCL5, CCND1, CCNE1, CCNG1, CD302, CD68, CD70, CD99, CDC26, CDC42EP3, CDCA7, CDCA7L, CDKL2, CDKN1A, CDKN3, CDON, CEBPD, CEND1, CERS6, CHCHD2, CHFR, CHRNA5, CHST2, CIAO2B, CIDEC, CIPC, CITED4, CKS1B, CLEC11A, CLEC2B, CMTM4, CNNM4, CNRIP1, COL12A1, COL1A1, COL4A1, COL4A4, COL6A1, COL6A2, COL7A1, COMMD5, COPE, CORO2B, COX6A1, COXFA4L3, CPNE3, CPNE4, CSF1, CSGALNACT1, CTHRC1, CTSV, CYB5R4, CYP26B1, CYP27C1, DAB2, DAPK3, DBP, DDO, DEPTOR, DGCR6L, DGKZ, DHFR, DHRSX, DHTKD1, DISP2, DKKL1, DLG3, DND1, DNMT1, DOHH, DSP, DTX2, E2F2, E2F6, EBI3, EEF1A1, EEF1B2, EHD1, EID3, EIF1AX, EIF2S3B, EIF4A1, EIF4E, EIF4H, EIF5AL1, ELL2, EMP2, ENHO, EREG, ERMARD, ERMP1, ESAM, EVA1B, EXOSC6, FABP5, FAM120A, FAM131C, FAM133B, FAM135A, FAM169A, FAM171A2, FAM171B, FAM222B, FAM241A, FAM3C, FAM43A, FAR1, FASTKD2, FBXL15, FBXL18, FBXL6, FBXL7, FBXO10, FBXW9, FECH, FJX1, FN1, FOSB, FOSL1, FRMD3, FSCN1, FTH1, FZD4, G0S2, GABBR1, GADD45GIP1, GALNT2, GASK1B, GCNT1, GCSH, GDF11, GFPT2, GGT1, GK, GKAP1, GLDC, GNAZ, GNG4, GOLGA4, GOLGA7B, GPS2, GPSM3, GPX3, GRB14, GRINA, GTF2IRD2, GTPBP6, H2AC25, H2AJ, H2BC12, H3-3A, HBEGF, HELZ2, HERPUD2, HGS, HIPK3, HKDC1, HLA-B, HLX, HMGA1, HMGB1, HMGN1, HMGN2, HMGN4, HNRNPA1, HNRNPA3, HNRNPC, HOGA1, HOMER1, HOMER3, HORMAD1, HOXA1, HOXA10, HR, HSD11B1, HSF2BP, HSPB1, HSPB8, IAH1, ICAM1, ICMT, IDH3A, IER5L, IFFO1, IFI16, IFI27, IFI27L2, IFI44, IFI44L, IFIT1, IFIT2, IFIT3, IFITM3, IGF2BP1, IGSF1, IKBKG, IL10RB, IL11, IL17RB, IL32, IL4I1, IL6ST, IPO11, IRF7, ISG15, ITGA3, ITGA5, JOSD2, JPT1, JSRP1, JUNB, JUP, KANK1, KANSL1L, KAT2B, KATNAL2, KBTBD8, KCNN2, KHK, KIF11, KIF5C, KLB, KLF11, KLF13, KLHL4, KLHL8, KLRC3, KMT5C, KPNA5, KRCC1, KRT8, LAMP2, LHX1, LHX9, LIMCH1, LIMD2, LIMK1, LIN28B, LMBR1L, LOXL4, LRRC24, LRRC45, LSAMP, LSM12, LSM14A, LY6K, LYPD1, LYPLA2, LYZ, MAB21L3, MALL, MAP2, MAP2K2, MAP2K3, MAP3K15, MAP3K21, MAP7D2, MBTPS1, MCRIP1, MFSD6, MMGT1, MMP9, MOB3B, MORF4L1, MRAP2, MRAS, MRGPRX3, MROH1, MRPL55, MSC, MST1R, MT-ATP6, MT-ATP8, MT-CO1, MT-CO2, MT-CO3, MT-CYB, MT-ND1, MT-ND2, MT-ND3, MT-ND4, MT-ND4L, MT-ND5, MT-ND6, MT2A, MTERF2, MTPN, MTRF1L, MTX1, MVB12A, MXI1, MXRA7, MYH14, MYOM3, NANP, NAPRT, NBPF15, NCALD, NCBP1, NDC1, NDRG4, NEK7, NETO1, NEURL1B, NFKB2, NFKBIE, NHS, NICOL1, NIPSNAP3B, NLRP1, NMNAT3, NMRK1, NOC4L, NOL8, NPB, NPFFR2, NPIPA7, NPIPB3, NPM1, NR3C2, NSUN3, NUAK2, NUDT15, NUDT4, NUPR2, NUS1, NXPH2, OAS2, OASL, OCLN, OPRL1, OSGIN2, P3H3, PADI2, PAFAH1B2, PAIP1, PALM3, PANK3, PAPLN, PAQR9, PARM1, PARP10, PBX2, PCSK1N, PDF, PDGFB, PDLIM7, PELI2, PET100, PEX39, PGAM1, PHB1, PHC1, PHLDA2, PHLDA3, PIAS2, PJA2, PLA2G4C, PLAT, PLCXD1, PLEKHJ1, PNRC2, POGLUT3, POLR3E, POLRMT, POMZP3, POPDC1, PPIA, PPP2R3B, PPP4R4, PRC1, PRELID1, PRR13, PRRC2B, PRX, PSMB10, PSMB9, PSMC1, PSMD3, PSME2, PSORS1C1, PTAR1, PTBP3, PTMA, PTP4A1, PTPN9, PXDN, PXN, PXYLP1, PYGO1, QKI, QPRT, RAB15, RAB39A, RAB39B, RAB3A, RALGAPA1, RALGPS1, RAMAC, RANGAP1, RAP1B, RAP1GAP2, RAPGEFL1, RASD1, RASGEF1A, RBKS, RBM15B, RBPJ, RBPMS2, RC3H2, RCAN3, RCC1L, RDX, REC8, RHBDD1, RHBDF1, RHEB, RHOC, RMI1, RNF128, RNF157, RPGRIP1L, RPL10, RPL12, RPL13, RPL14, RPL18A, RPL21, RPL22, RPL23A, RPL26L1, RPL27A, RPL29, RPL36A, RPL39, RPL41, RPL6, RPL7, RPL7A, RPL9, RPLP1, RPS10, RPS12, RPS15, RPS15A, RPS2, RPS20, RPS25, RPS26, RPS27, RPS27A, RPS28, RPS3A, RPS7, RPSA, RRAD, RTF1, RUMY3, RWDD4, SAA1, SAA2, SAR1B, SATB1, SBNO1, SCAI, SCAMP1, SCAND1, SDHC, SEC24B, SEC61A2, SELL, SEMA4F, SEMA7A, SETD7, SFT2D3, SGO2, SH2B3, SH3PXD2A, SIAE, SIK2, SIMC1, SIRT7, SLC16A1, SLC16A13, SLC16A9, SLC1A1, SLC25A6, SLC26A11, SLC2A6, SLC38A1, SLC38A7, SLC41A1, SLC43A2, SLC45A3, SLC4A8, SLC52A1, SLC66A1, SLC66A3, SLC7A2, SLC9A2, SLCO2B1, SLX9, SMIM13, SMS, SMTN, SNAI2, SNCG, SNRPA1, SNRPE, SNRPG, SNTA1, SNX11, SNX8, SOCS1, SOCS3, SOCS4, SP3, SPAG16, SPCS2, SPHK1, SPNS1, SPOPL, SPX, SS18L1, ST13, ST6GAL1, ST6GAL2, STEAP3, STING1, STK40, STX2, SUMO2, SYCE3, SYCP2, SYNE1, SYNGR3, SYTL3, SYTL4, TAPBPL, TAX1BP3, TBC1D10A, TBC1D30, TBCA, TBCK, TBKBP1, TC2N, TCAF1, TCEA1, TDG, TEAD1, TECR, TEKTIP1, TEX15, THAP10, THAP6, THBS4, THG1L, THUMPD1, TK2, TLCD2, TMA7, TMC7, TMEM106A, TMEM121, TMEM132A, TMEM145, TMEM14B, TMEM158, TMEM169, TMEM170B, TMEM183A, TMEM185A, TMEM212, TMEM220, TMEM238, TMEM41A, TMEM50B, TMEM63A, TMEM86B, TMEM88, TMOD2, TMSB15A, TMSB4X, TMUB1, TNFAIP2, TNFRSF12A, TNFRSF19, TNFRSF9, TNFSF14, TNFSF9, TNNT1, TNS1, TOM1, TOP1MT, TOR2A, TP63, TPGS1, TPM1, TPM4, TRAPPC14, TRIM16, TRIML2, TRPV2, TSPAN10, TSPAN7, TTC33, TTPA, TTYH3, TUSC2, TWF1, TXNDC16, TXNDC5, TYMP, UBE2S, UCK1, UCN, UHMK1, UPF3A, UPK1B, USP15, USP18, USP22, USP38, VAMP7, VDAC2, VOPP1, VWDE, WASHC2C, WDR18, WDR35, WHRN, WNK4, WTIP, XAF1, YBX1, YBX2, YES1, YWHAH, YWHAZ, ZBED1, ZBTB33, ZDBF2, ZDHHC20, ZDHHC23, ZFAND6, ZFP28, ZFP82, ZFYVE26, ZFYVE9, ZKSCAN8, ZNF112, ZNF12, ZNF189, ZNF22, ZNF248, ZNF322, ZNF354B, ZNF354C, ZNF37A, ZNF425, ZNF449, ZNF546, ZNF566, ZNF618, ZNF619, ZNF644, ZNF649, ZNF684, ZNF695, ZNF770, ZNF80, ZNF853, ZNF879, ZNRF3, ZSWIM4
